Paper: PMC9184693
Source: Rummagene, which extracts columns of genes from supplementary tables. Genes are given as human symbols even where the study used another organism, and not in the table's order.

Column: 13568_2022_1410_MOESM1_ESM.docx-0-Primer
Caption: mutant were synthesized by BGI Genomics (Shenzhen, China) and are listed in Additional file **1**  Additional file 1: Table S1. The primers to construct mutants. Table S2. RMSD of the crucial residues between the constructed model and the crystal structure of muSCD1. Table S3. Evaluation of model quality. Table S4. Fatty acid composition of Micromonas pusilla delta 6 fatty acid desaturase (MpFADS6) mutants. Table S5. Sequence and structure alignment analysis of MpFADS6 models constructed by trRosetta and four mammalian FADS6 models constructed by Alphafold. Figure S1. Alignment of amino acid sequence between MpFADS6 and muSCD1(4YMK). Figure S2. (A). Structure-based phylogenetic analysis of models These models are the best among those constructed by the six methods. (B). Surface map of muSCD1 substrate tunnel composed of amino acids. (C). Main amino acids in the muSCD1 substrate tunnel. (D) and (E). Binding sites of muSCD1 and head group of stearoyl-CoA. (F). N148 gap between the actual structure and the two models. Figure S3. Quality assessment of models. (A). Ramachandran diagram of muSCD1 crystal. (B). Ramachandran diagram of model SCD_trR. (C). Ramachandran diagram of model MpFADS6 constructed by trRrosetta. Figure S4. Conformational changes in MpFADS6 due to mutation of M223A
Genes (14): ATP5PF CD1A CD1C CD1D F10 F11 F12 F2 F3 F5 F7 F8 F9 GPR17
